Paper: PMC10216486
Source: Rummagene, which extracts columns of genes from supplementary tables. Genes are given as human symbols even where the study used another organism, and not in the table's order.

Column: cancers-15-02686.pdf-1-Target_Genes
Genes (14): PTEN, SOX4, FOXC1, TSLIG3A, VAV3, AURKB, KLF4, BECN1, HIF1A, MAPK1, STAT3, UBE3C, HOXB3, FOXO1

Column: cancers-15-02686.pdf-2-Target_Genes
Genes (26): LEF1, MDM2, TIMP3, WNT3A, BCL2L11, LMOD1, PTEN, TGFB1I1, CNRIP1, DAPK1, RAMP1, NFIX, FOXA2, ENPP2, CDC25B, TJP1, KLF9, MTA1, FOXO1, GPRASP2, KLF2, SNCAIP, BRD7, DPP6, ING5, MMP9
